Paper: PMC5854290
Source: Rummagene, which extracts columns of genes from supplementary tables. Genes are given as human symbols even where the study used another organism, and not in the table's order.

Column: oncoscience-05-0021.nxml--Gene_Symbol
Caption: resistance in H358-S cells. The workflow for phosphotyrosine analysis is depicted in Supplementary Figure **1**  Partial list of hyperphosphorylated proteins upon cigarette smoke exposure in H358 cellsMAPK14MAPK3PXNPTK2EGFRWASLCTTN
Genes (7): EGFR, MAPK14, WASL, PXN, PTK2, MAPK3, CTTN
